Paper: PMC5473118
Gene lists read by software from the paper's tables and supplementary files (Rummagene). Names were converted to human gene symbols, whatever the organism studied; row order is not kept.

Column: WJG-23-3978.nxml--Gene
Caption: found an important link between methylation and survival. In this study methylation of genes p**7**  Aberrant promoter methylation gene studies summary in gallbladder cancerCDH1E-cadherin (epithelial)FHITAPChMLH1MutL gene of bacteriap16inhibitor 2Ap15DAPK1DLC1RASSF1MGMTCDH13TIMP3GSTP1RARβ2REPRIMOSHP1non-receptor type 63-OST-23-O-sulfotransferase 2RUNX3RIZ1HPP1P73SOCS-1DCR2SEMA3BDUTT1Drosophila Roundabout(ROBO1)BLUp14MASPINTHBS1HLTFMYCCDKN2AESR1PGP9.5SSBP2MLH1, CDKN2A
Genes (27): MGMT RPRM FHIT PRDM2 GSTP1 UCHL1 SEMA3B TIMP3 ESR1 ROBO1 RASSF1 CDH1 CDH13 APC SOCS1 DAPK1 THBS1 MLH1 RUNX3 DLC1 MYC CDKN2A ZMYND10 TP73 SSBP2 HLTF MRPL28
